Gene lists read by software from the paper's tables and supplementary files (Rummagene). Names were converted to human gene symbols, whatever the organism studied; row order is not kept.

Genes (36): ACTN1, ANLN, BAG1, BCL2, BTG3, CCNB1, CENPF, CKB, CLGN, DAG1, DRAM1, DTL, ERBB2, ESR1, GNG11, HCLS1, KPNA2, KRT14, KRT15, MDM2, MELK, MKI67, MMD, MMP11, MORF4L2, MX1, NAT1, NDC80, ORC6, PGR, PLK2, POSTN, PYGB, RGS4, SCUBE2, STAT1
Column: cancers-16-01942.nxml-Table_4-Gene

Paper: PMC11119069
